Paper: PMC10224341
Source: Rummagene, which extracts columns of genes from supplementary tables. Genes are given as human symbols even where the study used another organism, and not in the table's order.

Column: 12920_2023_1550_MOESM3_ESM.docx-0-Gene_symbol
Caption: We investigated the top 20 kinases with high Z score regulated by TSC22D**3**  Additional file 3: Table S1. Analysis of the expression, correlation, and survival prognosis of predicted kinases regulated by TSC22D3 using the UCSCXenaShiny and Harmonizome database
Genes (20): BCKDK, BTK, EPHB1, ERN1, FGFR4, GRK7, ITK, KIT, MAP2K2, MAP2K3, MAP4K1, RIPK4, STK10, TEC, TESK2, TGFBR2, TIE1, TXK, TYK2, ZAP70
